Paper: PMC11987613
Gene lists read by software from the paper's tables and supplementary files (Rummagene). Names were converted to human gene symbols, whatever the organism studied; row order is not kept.

Column: main.nxml-Table_1-Gene
Genes (7): CCND2, MYOD1, MEF2C, MYOG, CHD1, CCND1, CDK2
